Gene lists read by software from the paper's tables and supplementary files (Rummagene). Names were converted to human gene symbols, whatever the organism studied; row order is not kept.

Genes (5): CDK11A CDK12 CDK13 CDK7 CDK9
Column: 1747-1028-7-12.nxml--Other_nomenclature
Caption: A study by Bartkowiak et al. also showed that yeast Ctk2/Ctk**1**  Transcription-cycle related Cdks and their cyclin partners, yeast homologs, and kinase substratesCAKCAK1STK1MO15PITALREPITSLRECDC2L2CRKRS CRKSCRK7PITAIRECDC2L5

Paper: PMC3348076
